Gene lists read by software from the paper's tables and supplementary files (Rummagene). Names were converted to human gene symbols, whatever the organism studied; row order is not kept.

Genes (2455): PLPP3, TMEM14A, COL4A4, ANGPTL4, H2AC21, SERINC2, GALT, H4C6, JADE1, FOXF2, LTF, ANXA2, NECTIN1, CITED4, TUB, ALDH4A1, CYP26B1, PAK3, DDIT3, RORA, CD14, LDHA, SAMD9L, THAP5, MET, SEZ6, THBS3, RNF144A, TACSTD2, CCNB2, GPR75, HHIP, IL6, PARP10, CCDC102B, NRP2, CHD7, HSF4, ZNF425, RUNX2, COL27A1, RADX, TMEM177, HIVEP2, SOX5, SMARCD3, SELENON, MAPK11, ANKRD34A, MGMT, MVB12B, MINDY1, H4C11, CRACD, SERPINB9, RND2, POC1B, OSBPL5, SH2D3A, TMEM170B, SULF2, CPEB4, H2AC8, KCNH3, ZNF512B, EPOP, ZNF267, PTGIS, NSG1, TMEM200A, TMEM156, FBXL2, NFKB2, EYA4, PRSS27, CREB5, VIM, CFAP20DC, TDP2, COPS6, TAF4B, UTP25, TEF, RPSA, KCND1, PTGFR, AMD1, PRDM16, AK4, TMEM200C, FILIP1L, LRRC2, CHD3, CSGALNACT1, C2CD4B, AP1S2, CLDND1, BCL7A, NBEAL2, ALDH7A1, TRIP6, ARHGEF25, FRMD6, SYNE2, DUOX1, KCNMA1, SEMA6D, PAFAH1B3, RAB23, TRIM36, SEC31B, HFE, RNF227, SMAD9, PLEKHG3, TANC1, ZWINT, GSTP1, AKR1E2, EPS8, HSPA1B, KDM6B, EVA1C, TSSK4, LRFN5, RNF128, SNRNP25, PKN3, PTN, KICS2, IGFBP6, CAPN1, ADGRG1, PLCH2, ABCC2, DUSP16, ZFP37, ARHGAP6, IVNS1ABP, KCND3, SLC2A1, GALNT7, DDIT4L, SALL1, NIPSNAP3A, HSD11B1, POP1, COL4A5, TRIB3, SHISA3, TKT, H2AC4, PACS1, GLT8D2, PDLIM1, PRADC1, SFRP4, HDAC11, TGFB3, DNASE1L1, H2AC12, TOP2A, TGFB1I1, SLC19A3, SLC6A6, RNF19B, TNXB, PRUNE2, IFITM3, BBS2, DIPK1B, REL, ADPRHL1, PNPLA3, CPM, PXYLP1, CD276, PIK3C2B, DVL2, ADCY4, BHLHE40, NUTF2, DNMT3B, ABCA1, TBC1D2, TECPR1, ADAM9, LSAMP, CCDC102A, SYNPO2, KRT8, PECAM1, STX1A, FLNA, H1-5, GCH1, SPOCK1, EPB41L1, ZNF74, ADAMTS4, GFOD1, CREB3L1, CDKL3, TP53TG5, ZBTB32, TMEM132A, TCF21, CARD14, PPM1M, MAGI2, ID3, KIF15, ZNF469, LAMC2, HSPA1L, NCAPG, OLFML1, ZBTB10, COLEC12, CHI3L2, PER2, CITED2, PTCH2, PCBP3, TNFAIP2, KYNU, ITGA1, RNF150, DACT3, ATP9A, TPX2, CAP1, ANGPTL2, FLNB, KNOP1, HSPG2, STOM, AHR, HLA-B, SHC4, RARRES1, SYTL4, PTRH2, NREP, CNTN3, PLAC9, SERP2, DCAF4, TRIM55, SLC25A42, ACOT7, TRAM2, KCND2, ZNF497, IRF2BP2, AMOTL2, SLC16A5, NOCT, KDELR3, YJEFN3, SPON2, FRMPD4, GCA, ARSI, PGAP4, CPD, CYP27B1, H4C16, COL11A2, NEIL3, STOX2, EVI2B, SEPTIN4, NQO1, KLHL2, HSPB1, MX2, C12orf75, MAPK3, CCN3, CEND1, ATP10A, CAMK2G, SGSM2, PLCD3, ATP2C1, APOL3, METAP1D, IQCK, GADD45B, H1-1, RECK, NXPE3, AK5, BPHL, AHI1, WNT5A, ATP2B4, SNAI3, AGTR1, DDIT4, CPE, EMILIN2, LIMD2, FOSB, MPP2, IGFBP5, CRABP2, EBP, RHOBTB3, ARHGEF17, CLSTN3, DNAJC27, LYSET, MFAP5, FBXL16, JPT1, LSMEM1, DNER, MICAL1, LOC124900286, ARRB2, LRP2BP, COQ10B, SYTL2, TGM2, HSBP1L1, CFAP69, GCNT3, NPTXR, TG, GPR68, PDPN, NPY1R, CMPK2, PCDH7, SIRAL2, MSR1, SV2A, PPP1R3E, EFL1, MAGEH1, PIEZO2, CCDC126, CSMD2, LAMC1, RBP1, HYI, REEP2, UNC93B1, ITGA11, BST1, TGIF1, NFKBIZ, SH2D5, CAMKK1, SREBF2, ETV7, HSPA13, SUGCT, CYTH3, SOX13, RND3, PRR7, ZCWPW1, CSTA, GAS6, MYOF, ABCA6, SLC25A23, MAML3, STAT4, ADCY7, TTC32, CCPG1, ANKRD33B, GALNT5, WNK4, CNN3, DIPK2A, PSAP, MYCT1, SGIP1, CABIN1, ME3, SCFD2, RHOD, MYADM, GOLIM4, TNFSF10, C2orf92, PPTC7, TLR3, NUDT16L1, PCSK7, INKA1, CERKL, IL17RD, FBXL13, DOK4, FCMR, ANKRD6, COL14A1, GPR161, ERCC2, PIGA, RAB26, DLX2, MYCL, GEM, PSPH, MYO18A, MYRIP, ROBO4, HEY1, PRXL2B, RTP4, IDH1, GCAT, RAB15, ADCK2, NEK7, KLHDC7B, ITGA7, TP53I3, SLC36A4, NGF, TGIF2, MCM4, TLE2, PARD6B, VLDLR, GPT2, FCRLA, ASPHD2, TSLP, PEAK3, SLC7A2, DHX58, FRAS1, SCRN2, IL18R1, ALPK3, B3GNT5, PCDH1, BMPR1B, TRNP1, ZSWIM4, SEMA5A, CYB5A, COL7A1, DOCK11, ZNF521, AEBP1, SPIN4, PPP1R3B, POU2F2, PAPPA2, ACSS2, C3AR1, KBTBD8, EPS8L2, SLC25A37, ABCB9, ERFE, THAP2, CCDC9B, AVIL, ZNF69, MT1E, PYCARD, CEMIP, LDAF1, PIF1, LGALS2, ARL4D, CXCL5, NLRP1, NEURL1B, PLIN3, BDH2, GDNF, IL11, DDAH1, SLC23A3, IL24, ABCC3, DNAJC1, DEPP1, CDH8, KLF2, RAVER2, NMT2, ZNF217, CCDC74B, SPTLC2, SERPINE1, ADAMTS1, GPR37L1, EPG5, KRT7, NPR3, DEDD2, NEK6, TCAF1, H4C4, F2RL2, IL27RA, FIGN, TMEM171, UTRN, TYMP, CD99, SCUBE3, GINS3, TXNDC16, KLLN, ESM1, GNG11, UQCC5, LRRC15, RASL11A, STC2, MFAP3L, GLIPR2, TIMP3, H4C5, APOE, S1PR1, RUNX1T1, PPFIBP2, FAM221A, LOXL3, PAX8, SKA2, MKLN1, ZSCAN31, CDH6, OSR1, SIRT2, MFSD2B, CCNL1, SLC30A1, COL22A1, NT5DC1, KIF20A, SH3BP2, PEAR1, SEMA3C, ICAM1, TMEM119, THAP10, FAM174B, DUSP8, RAB7B, DNAH10, RAB3B, NRP1, H1-2, CLCN4, HABP4, LAMP3, ADAM33, CASP1, APLN, TYMS, MCF2L2, FZD2, SLC39A8, LIPA, PAQR7, H4C12, HMGA2, CYP1B1, LMO4, ARHGAP23, C9orf72, RIGI, SAMD11, CCDC88B, ECM1, SMIM10, EBF2, TRAPPC6A, ZDHHC12, CTNNBIP1, AOC2, PROSER2, CHCHD4, TMEM8B, MMP1, ADAM19, GK, MAMLD1, SLC9A9, HMGCR, EMB, GPSM1, HAUS5, N4BP2L1, KLF7, SPTBN2, NR1H3, GRIP2, CDKL4, ADGRG6, JARID2, ITGB1BP1, FHL3, SFMBT1, CTTNBP2, CFL1, CDH11, IL1B, QPRT, C3, GPR157, SSH2, ULK2, EYS, PSRC1, H3C11, RHBDL1, PTGDS, RAP1GAP, LAT2, WDR62, NKX3-1, UHRF1, ZNF280B, C1orf198, DOK6, SLC25A18, POLR2L, RSPO3, LDOC1, ALPK2, H1-3, SLC25A4, ADAMTS17, CARD16, PLAAT3, TRPV3, ZC3H12C, EN1, TBX5, CBLN3, TNFSF14, SPRY1, ANKRD37, TSPO, HS3ST3A1, SNTA1, PODXL, CLEC11A, LMCD1, ZNF772, CTPS2, FAM227B, TRO, EFEMP2, MIA3, MGST2, GLI2, TNFSF9, NUCB2, MDK, SLC48A1, CSPG4, FYN, ZNF697, ST3GAL5, CCDC30, THNSL2, PKNOX2, TMEM255B, CYP2R1, MSX2, GGH, NEK5, C1QTNF6, JCAD, PCDH10, RAB11FIP1, SLC44A1, NFKBIB, LRRN3, NEK3, SRPX2, LYPD1, NR2F2, CCDC112, VSIG10L, TMEM217, GPRC5B, SEZ6L2, H4C9, MIIP, SPATA20, DMXL2, SEPTIN6, PLEKHH3, PIM1, ZBTB38, HSD17B7, SPMIP1, MKI67, PRAG1, HDAC7, SLC16A4, NUSAP1, AACS, LRRC20, TXLNB, STMN1, SLC39A14, SERTAD4, BCL11A, TRERF1, TNFRSF1B, CPEB2, ENO3, SAT1, SERPINB2, PRTG, ZNF665, PIM3, CPEB1, LASP1NB, AMPD3, TVP23C, CCDC51, AGFG2, RNF208, NHSL1, SCAMP5, NAP1L5, COL4A1, CTSS, MAFG, CROT, TMEM175, DUSP10, CASP7, RNF13, GSTA4, MT1X, RELT, CNKSR3, KCNE4, GPRIN1, AFF2, MEGF11, GJB2, CCNB1, CARD10, TMEM106C, SLC29A1, LAYN, TBC1D2B, SAFB2, ADAMTS15, CHI3L1, RAB3D, SLC7A8, PXDN, VIPR1, ARL4A, PI16, LRRCC1, MAP7, NHERF2, SYNE3, HIRIP3, CDH24, GPC6, ZNF618, C20orf96, CNN2, CIMAP1B, CDC42EP5, NNT, PPP2R1A, MAGED1, EGFL7, NUAK1, RTL1, GMPR, NAGA, PLA2G4C, CNTNAP3B, RGS17, F2R, SLFN12, MAN1C1, LOXL1, SLC38A12, DENND6B, COL6A1, SLC41A2, THEMIS2, PMAIP1, KAZALD1, WTIP, AKR1C1, NFKBIA, HIC1, TMC4, TCF7L1, GLIS2, COBLL1, SDC4, NIM1K, INHBE, B4GALNT1, NRCAM, PER3, SPATS2L, ARNT2, SLC5A3, LTBP2, SLC22A17, SCARF2, C17orf107, FDFT1, LHFPL6, SIDT2, S1PR2, GASK1B, BRIP1, TLR2, FGF7, DEPTOR, TUBA4A, SEMA4F, CASP10, ADAMTSL3, PSD, ADORA1, IRAK1BP1, DNAJA1, NRG1, PEX5L, SRPX, DBNDD2, PNPT1, MINK1, MELK, SDC1, SCD, RNF112, HYKK, CHST2, BEX4, PHACTR1, PLD2, GSDMD, PNRC1, KLHL13, SSBP3, FAM20A, CEP72, BUB1, ACVRL1, PLTP, ABCA9, TMEM233, PCOLCE2, BATF2, KCNMB4, IRX3, FBLIM1, H2BC13, TBXA2R, IGFBP3, GREM2, MAF, NTN3, DHRS1, SALL2, FBLN7, FABP5, RRAD, ELF3, VAT1L, TSPAN12, FADS2, UNC5D, CLCN3, MSMO1, FASN, TTC34, ANO7, ANXA11, GATA6, ZFAND4, THSD1, ROGDI, HECTD1, PLAUR, KCTD1, SNX15, LOXL4, HAUS8, FZD7, ECE2, ATOH8, DLC1, EPB41L2, CD68, ARRDC4, RGMA, H3C1, SCN1B, HKDC1, CLGN, EVL, APCDD1L, SYTL3, CCDC121, DZIP3, MGP, PRRT3, H4C2, PRR11, ANXA10, TNK2, IFNGR2, TMEM131L, MEOX2, FOXM1, EPHA1, KANK1, DAAM1, MAP3K6, C11orf96, DOCK8, MYO1D, CLK4, SELENBP1, COL6A3, ZSWIM5, IGF2, TRIM2, PTPRF, HDAC9, NOTCH4, MEF2C, DIXDC1, MED12L, S100A1, DAB2IP, ANXA9, CDK2AP2, CCNJ, SSH3, ADAMTS12, NHSL2, AKAP7, TACC2, CNKSR2, PGM2L1, FLVCR2, CREM, TSLIG3C, LARP1B, IL1RN, FAXDC2, IRAK2, PTGIR, MEAK7, RNF144B, UGGT2, THBS1, POPDC2, GAMT, COL15A1, SEMA6C, GFPT2, GPCPD1, ARG2, ANKRD35, RAPSN, NRGN, SPTBN5, EDEM3, GSAP, BMP6, PNPLA8, GLI1, TMT1A, TGFBI, DHCR24, C5, PDE2A, MYEF2, SLC25A1, UGCG, CYB5B, MFSD6, VCAM1, RNFT2, IFI27L2, TNFSF12, MAPKAPK2, LIMK2, IL16, ARHGEF6, LIMS2, MX1, SHMT1, CORO6, SORD, ACSF2, PTX3, DYRK3, HSD17B14, CELSR3, HIP1R, FDPS, KNL1, DGKG, PLIN4, PLAT, P4HA3, SVEP1, SYNGR1, RTN2, HELZ2, ADAMTS5, CH25H, TMED5, MYORG, AFMID, CXCL1, GHRL, ADCY6, BMPER, LRRC32, HBEGF, HERC3, TRIB1, PDLIM5, SERPIND1, CDC6, ABCC5, ADPRH, RHPN2, MPHOSPH6, SLC45A1, HMGCS1, SULT1A1, RASSF8, TMEM97, SPRY2, USP12, NAA38, CALD1, DKK1, AMOT, POPDC3, CD226, PIGS, SUCO, FHL2, IL3RA, FNBP1, MAP3K10, TUBB3, ADA2, TVP23B, CXCL12, ENPP1, SAMD4A, STX11, GLMP, AOC3, SKP2, CD34, MPND, GDF6, SOX6, CD44, TNS2, ADGRF4, DIO2, FHIP1A, FZD8, ABCA2, TNFRSF9, MCTP2, MLXIP, CAVIN2, ACOT11, OPLAH, FUOM, MEIS1, IFIT1, NDRG4, PARM1, CCDC17, LZTS3, DSEL, PIK3R3, COL4A3, ZC2HC1C, CDK5R1, USP35, CAMK1D, SH3BP4, ZBED3, FOXL2, CCNJL, CD38, KIF2C, ARHGEF28, ZNF442, FSCN1, PLXNA4, ZNF467, STARD5, CFB, RTN4RL2, EFNB3, PPP3CC, TRPM4, TIE1, HLA-F, PDE4C, BEND7, ZFHX2, HMCN1, PEG10, PAQR5, RAPGEF5, HIBADH, CDC14A, PDGFD, SELENOK, HEPH, BEST1, FLG, SEL1L3, TMEM158, ADISSP, PCDHGB3, FAM167A, SHANK1, CNP, RHOJ, RHOB, MAFB, NIPAL1, FAM107A, ADSS1, PFKFB4, SEMA3F, BTG3, ANXA1, TCEAL7, CFH, PLAAT4, AAMDC, FAM194C, ASAP3, FHL1, ITM2C, SKA1, EBAG9, CHPT1, SMO, BACH1, ATG16L2, SUCLG1, IFIT2, PJVK, VSIR, RAP1B, CACNG7, PANX1, SACS, TNFAIP6, PAFAH2, PDGFC, AFTPH, SLC22A15, BICC1, NTHL1, DCN, SCG5, PNP, CXADR, FADS1, C1orf54, RBM3, SEMA6A, CAMK2N1, TBC1D8, MT2A, HYPK, RHOBTB1, XG, SYT1, ELOVL5, PYROXD2, LRRC49, CCNG1, RARRES2, TCIM, RAB27B, FYCO1, SORBS1, SUOX, MARCHF4, MCM2, ANXA6, SACK1D, ID4, DBNDD1, VSTM4, RIPK2, NOX4, ACSL4, ANKRD18B, ASS1, DNAJA4, FBXL14, WNT9A, ACTN4, MFSD2A, CCNA2, SLC40A1, DTNA, PRRT1, FRY, SLC4A3, DBI, EBPL, MYL6, CBR3, ADAMTSL1, LCA5L, PLEKHG2, MMP3, CCDC34, PTPN13, MICAL2, IFI44, PLXND1, ARHGAP18, ACTG1, AKAP12, ROR1, RPS6KL1, MYH15, ADGRD1, RASGRP3, DAXX, ALPL, PRKCI, BTN3A3, TIMP1, NATD1, SORBS2, MCAM, TLE4, KLHL36, JAK3, TMEM170A, RAB38, TNFRSF12A, DACT1, S100A10, DNAJB5, TRIB2, GIPC1, CELSR1, ACTB, MATN2, GDPD5, CDC42BPG, SSC5D, ATL2, IDH2, IFNAR1, NYNRIN, SNX22, PCDH12, PELI1, MOV10L1, PLCD1, TRABD2A, DHCR7, DRAXIN, LMNA, PID1, KCNE3, SDC2, TET1, PCCB, ARHGDIB, NKAPL, CENPS, COL5A1, ZMYM3, NMB, ABCA7, NME4, IER3, CLDN14, LEAP2, FLT1, PRKAR1B, TGFBR2, MXD4, PCOLCE, PYGL, QPCT, DHRS3, KCTD8, CMYA5, CYGB, CDON, FGD6, B3GALNT1, GPC4, SEMA3B, GALNT16, ADAMTS18, PDK3, CIT, DNPH1, B2M, SGMS1, STK38L, CACNB3, MEST, TBX2, EIF2AK3, LRRC4, GADD45A, IMPDH1, KCNK6, FGF2, SPEG, MVK, HSPB6, TMOD2, KLF10, DLAT, NTM, LTBP1, ECM2, LSS, GPM6B, MRPS24, CTNND1, CCN1, EFEMP1, PDGFA, SPARC, BCL6B, SLC6A4, CNTNAP1, BMP4, PLCB3, F11R, RCAN1, TMEM160, PPARGC1B, NMNAT2, LDHD, AP1AR, APLP1, PANK1, DOCK4, IKZF2, RELB, GJA3, NSDHL, PIGZ, ALDH1A3, DGKA, IFITM2, TRIM46, ANKRD36C, CDH23, P2RX7, GALNT10, TAF5, SMAD3, ITPRIP, CPNE1, PTPRN, GABBR2, GREB1, FBXO36, CMBL, H2BC9, UBL3, COPZ2, IMPA2, TNFSF13B, FMO4, RASIP1, SAMD9, PSG4, PNPLA7, PTPRM, RTL8C, PLA2G15, PKIA, LRRC8D, IL7R, DOCK5, CLDN11, NRSN2, PRELID3A, SYDE2, COX17, CD274, FLNC, STING1, CRACR2B, COX7A1, TNS3, ANLN, PGD, TMEM59L, CSDC2, MEPCE, CCL2, PALM2AKAP2, HSPA1A, GLIS3, C7, RDH5, C6orf132, CCDC80, DISC1, ARHGAP4, WDHD1, ANK3, HNMT, TBC1D4, HAS3, FAM171A1, PTGS1, NHLRC4, TUBD1, MAP2, BGN, TSHZ2, SMOX, LRRC56, OVGP1, ATP1B1, KCNQ5, DNAJC22, AJUBA, VGLL3, MARCKS, CARD19, HERC5, GSTO2, FIBIN, ARHGAP25, C1RL, SH3BGR, CPNE7, SLC1A1, CCDC74A, TRAF3IP2, CLMB, C16orf46, PHF7, AKR1B1, MMAB, MME, N4BP3, MMP2, DDX60L, NPR2, ZFP28, ITGA4, AR, GPSM2, FAM110B, CACNA2D3, ACAT2, HS3ST3B1, CRYL1, TM6SF1, PTPRE, WT1, DOK5, SP4, DDX60, VWF, SLC2A12, EPM2A, CYP2S1, TNFRSF19, EBF1, STAT2, GPR153, ITGB3, TTYH1, POSTN, NEB, XAF1, EPHX1, UBAP1L, FZD3, CNTF, KLHL15, MEI1, RNF39, HNRNPA1, BHLHE41, PSORS1C1, JMJD7-PLA2G4B, JUNB, PLIN2, SORT1, BAHCC1, EGR1, TRAPPC1, STMN3, PTGES, TMEM229B, MASP1, TMEM150C, CCL20, GBP5, CDC7, BCL6, EGR2, RASSF7, NEXN, NUAK2, ASIC1, SCN3B, ANGPT1, FLRT3, CCL7, SNAI1, CDH5, SUFU, ARHGEF9, ASAH2B, BMF, HIVEP3, NKD2, BAG1, SPNS2, CSRNP1, PRSS23, DAAM2, TAGLN, NETO2, NUMBL, CSF3, SLC16A13, RGMB, DAPK2, TENM4, TMEM38B, ERG28, NCKAP5, TP53I11, ALDOC, SLC8A1, SEC24A, ACOT1, EPHA2, SLC29A2, GCNT4, FBN1, DMD, SLC19A2, IL15, RPS6KA2, CFI, HHIPL1, TSKU, ARSJ, PDHB, FRRS1, TOMM40L, TMCC3, TSPAN9, TJP2, PIM2, TMEM98, DUSP6, CCDC89, GRAMD1A, SLC35G2, CYP1A1, FMNL2, MYH7B, CPT1C, RNF182, ASPM, CSF2RB, CCL5, ISLR, DBP, ERBB2, HAND2, EPHB3, GCSAM, RBMS3, SPATA13, CSRP2, CYP51A1, HSD17B12, GRAMD2B, GGT5, NAAA, ITGA2, SP6, ID1, PLCG2, GBP4, TMEM144, PIGP, CARHSP1, CFAP58, TM4SF1, AKR1B10, MIS12, STEAP1, ELOVL7, ZC3H7B, DNM3, DIRAS1, CCNO, MEX3B, PRKAR2B, FLOT2, HEG1, SAMD14, DNAH17, RCAN3, HERC1, ADGRA2, NR2F1, STEAP2, ZNF441, ATP6V1C2, TMEM240, RPL22L1, BDKRB2, TUBB2A, NR2C2AP, C3orf52, AP1B1, ROR2, DCTN3, ST8SIA4, ETNK2, SLC1A3, VPS37D, PIP5KL1, DOCK3, G6PD, NT5C2, COL3A1, SHANK3, GPANK1, RAD54L, TEK, CHAC1, RASSF9, TMEM121, ADAMTS9, PDE5A, FAM78A, FBXO44, REPS2, PASK, SEMA3D, SLC43A3, WNT4, COMTD1, KIF7, SLC39A10, PHACTR2, KLHL4, CLCF1, C2CD4A, LPIN3, CSF2, MYRF, LAT, INSYN2A, HK2, IL17RC, SLC44A2, IFITM10, GPR176, LAMA3, LIMCH1, NEU3, LRP5, ITGA6, C4orf33, SLC29A4, SLC12A9, KIF4A, PDE7B, C12orf60, CERT1, CAND2, CRYAB, VWA5A, HDGFL2, FOXF1, CAMK2D, EPSTI1, FLACC1, AOPEP, HES4, TCF19, SLC6A9, FABP3, PTPRH, RBFOX2, HOXC9, RGS5, HSPA2, PLEKHG4, TMEM204, RGPD8, ZFHX4, SIGLEC15, PLK2, TMEM178B, MAST3, MVD, KCNJ15, IFT88, ALDH6A1, ARRDC2, KCNJ8, SLC13A4, ESYT1, CCL11, ANKRD13A, GPRC5C, IFI44L, PRRG1, H2BC10, BCKDHB, GRIN3B, ADHFE1, PPP1R10, ADD3, DPP8, RAB3A, STON1, ENTPD7, PENK, TMCC2, H2AC13, KCTD16, CELSR2, SPEF2, CSGALNACT2, FOSL1, GSTM2, TNFSF4, ADAMTSL4, NAPRT, MT1M, TMEM132B, SCG2, FBN2, ASPHD1, SC5D, CCDC8, BCAM, RBMS2, KIAA1755, ISG20, TM7SF2, GPR137C, ARHGEF37, FIGNL2, LIF, ZEB2, NR4A2, P2RX6, SUSD6, CXCL3, ZNF799, TM7SF3, PDE1A, PLEKHO1, NOVA2, IL23A, OAS3, MCTP1, S100A4, GRAMD1C, HLA-A, AMIGO2, PCDH19, GALK1, ATP8B1, SLC25A3, AHNAK2, TXNIP, SH3BP1, AHNAK, PLEKHG1, FMNL1, FAM222A, LMO7, ACYP1, SEMA4G, ERO1B, AMPH, SMIM3, GCNT1, HSPA12A, EGFLAM, IDI1, BST2, PRC1, BRCA2, NIPSNAP1, TEX30, RGS3, CRISPLD1, FECH, AK9, DENND3, EHHADH, SMTN, NR1D1, SPON1, DAB2, PCSK1, ACSL3, ATP6V0E2, PAXX, PDZRN3, TICRR, DCXR, LPIN1, NAV3, ME1, STAC, H2BC3, RGS4, RCOR2, COL1A1, CAMK4, EDA, SETDB2, LRP11, HSPH1, GSN, ERAP1, CCN4, RGS20, HIF3A, GRIA3, MBP, KLHDC8B, PIR, SELENOH, INSIG1, CTSC, H2AC16, NOTCH3, IFFO1, SLC1A2, SLC46A1, ATP2B1, PRDM6, IFIH1, GCNA, CCDC88C, MRPS6, RGS16, LAMB3, TMEM25, XYLT1, RNF145, EDN1, FAM107B, CCDC18, ABCG1, HMGA1, MAP3K8, AUTS2, CHLSN, KLF6, SLC16A2, ICA1L, SYT14, CALCRL, VASH2, HAPLN1, CEP112, ARVCF, EHD3, ZFAND2A, PLA1A, ISYNA1, SHROOM4, PGAP1, ABCA10, VANGL2, IRAK3, NECAB1, LHFPL2, CAT, KLF4, ZBTB21, SETBP1, FGFR4, ZNF703, EPHA5, ANKRD50, TUBB4B, NCAM1, RASGRP1, NR4A1, RINL, FOS, ITGBL1, PPP1R3C, DRP2, FBLN1, NACAD, ERN1, C22orf23, TREH, G0S2, OAS1, TSPYL2, FZD1, ZC3H6, H3C6, NXT1, NISCH, SPP1, ARID3B, LAMA4, GKAP1, CHD1, DPYD, SLC6A15, ACHE, CYLD, KDM7A, MYH10, PML, ANKRD36B, UBA7, C2CD3, SP140, ABHD14A, SEMA4A, UPP1, IMPG2, ANKRD13B, TMEM102, GAB2, ANK1, ITGB8, PMEPA1, DGAT2, SLFN5, IRF1, FGD4, TMEM256, SLC27A3, PLCXD1, PTK7, BCL2L11, PPM1F, PLCG1, KYAT1, SOCS2, CCDC170, PILRA, PCYOX1L, ARHGAP20, H1-4, FES, ABAT, CALHM5, FER1L6, BTBD18, SCN9A, PRRX1, DOK3, LAMB1, SLC22A4, SEMA4B, DYSF, PLS3, LDB2, AKR1C3, JDP2, ADH5, RGS2, A2M, IL34, FKBP2, NID1, LPCAT4, ARHGAP31, EHD4, OLFML3, NTRK3, GNAL, MEDAG, CABYR, EML6, GAS7, SFXN3, H3C10, MARCKSL1, LAP3, ARHGEF4, CNPY4, KAZN, CENPI, ACTA2, SMIM13, GAREM1, KPTN, PDLIM2, PFKP, HTR7, ENG, CHCHD6, NDRG3, EPS8L1, RFTN2, ALDH16A1, ARHGAP29, DNAH2, EME1, CEP131, SYPL2, ADTRP, LRRC75A, MANEAL, ADCY3, SPATC1L, TRAK1, VEGFA, NIPAL3, PAQR8, MXRA8, TRAF5, SIGLEC9, ING1, RASSF2, TSC22D3, CACNB1, SPACA6, SPOCK3, FN1, PIWIL4, ITGA10, IL1A, JAK2, VKORC1, TOE1, PLEKHA2, CDHR5, SLC35F2, PLCL1, RCL1, MAGI1, PHEX, CAPG, SECTM1, C6orf141, CLN3, MMP15, TSC22D1, CTNNAL1, TXNRD1, GBP1, C1orf115, C17orf100, EVI5L, DAGLA, EZR, P3H2, PHYHD1, NINJ1, PSTPIP1, CRIP2, MPP1, ACLY, TRPV2, GSTM4, SIM2, GON7, FN3K, H2BC15, CSF1R, MZT2A, LONRF2, TUFT1, LOXL2, MAPK8IP2, CHMP4A, CCN2, LIPG, ADAMTSL2, BAMBI, RPS6KA4, COXFA4L3, LRRC3, TOX2, ANKRD36, SDSL, RFX8, MID1, TPM1, NFASC, ALDH1B1, OARD1, TRIM14, ASIC3, IFIT3, BIRC3, RGS14, MAGIX, TRAF1, TMTC1, ADAMTS2, KCTD10, KIF14, SLC9A7, GBGT1, MTARC2, NUB1, RIN2, IL15RA, PCBP4, ZC3H12A, ATF3, TMEM51, APOM, ATPSCKMT, FICD, MYL9, S100A3, ADORA2A, LDLR, HADH, GYPC, COL24A1, NR4A3, PCSK9, F2RL1, TTC39B, ACSL5, SLCO2B1, METTL25B, AOX1, CTSL, ZFYVE16, COL13A1, CDKN2C, SELPLG, ARHGAP44, CD55, FBLN5, FKBP5, NCF2, TPBG, PRICKLE1, RMDN2, RSAD2, PIPOX, HTRA3, DDHD2, CALM3, PCDH18, ARHGAP19, TNIP3, ENOSF1, PDCD1LG2, PTGS2, SQLE, RHBDL2, GNA14, RNF152, RPGR, PDE4D, KHDRBS3, PAPLN, PLK1, LASP1, STAT1, MICALL2, TAF1A, GJA1, HCFC1R1, FLI1, SYT7, NPTX2, VCL, BLMH, CAMK1, NRXN3, CLDN1, RASD1, CCNL2, KCNJ2, PPIL6, ABI3BP, EDNRA, BSN, APOBEC3C, EFR3B, LRCH1, BMP2, NAB1, USP18, FBXO6, THSD4, LGALS9, KLHDC1, NDRG2, INSIG2, TMEM9, CCBE1, HERC6, ELN, VXN, JAG2, SATB2, HLA-G, PRSS12, PLXDC2, GDF15, PIK3C2A, MICALL1, SLC33A1, MTHFD2L, ZNF578, AFAP1, GREM1, CDCP1, OAS2, ELOVL6, THBS2, PCYT2, CPS1, FRMD3, PTPRB, CMIP, KIF3C, SCARB1, MAPRE2, TYRO3, ARMH4, SCARA3, FRK, PBX1, SAMHD1, USP13, PSD4, ANO3, CXCL2, IQCN, PPDPF, UCP3, NFKBIE, MEGF6, OASL, DENND2A, DUSP5, MUC1, GSTM1, CXCL8, FLRT2, SH3RF3, DNAJB9, BCAT2, PYCR1, NAMPT, NRBP2, MMD, TLR1, INHBA, TPM2, ELOVL2, PDE4B, CYP2U1, ACVR2B, SEPTIN8, IGDCC4, CD47, PDE1C, SHISAL1, NANOS1, SLC25A35, FAM171A2, LHX9, MYO10, ACOX2, LXN, BIN1, RAB40B, CD82, NID2, CRIM1, VWA8, ETV4, GGT7, ACCS, PLGRKT, AP1S1, STC1, FAM149A, RAB39B, ARMC9, MCU, CCL8, SEC11C, ACACA, LAMA2, SLC14A1, TMEM135, RNF149, PPL, SLC10A1, MR1, NBPF15, VWA1, FAM241A, TFAM, TTYH2, FMN1, SULF1, PRKG2, GPER1, NOTCH1, STARD4, CASP6, BCL2, HIPK1, TLNRD1, SCD5, LEPR, ZKSCAN3, DIAPH3, SLC43A2, HSPB7, ADAP1, PIK3IP1, CLIP3, PAM16, PAPPA, QTGAL, BACH2, RARB, NHS, PTK2B, HSPA5, BTG1, FAIM2, H4C13, CA12, FDXR, GAL3ST4, MISFA, CHMP1B, SPATA25, HES1, ZNF185, JAM2, SLC19A1, SMARCA1, KIAA1217, HES6, IL11RA, TNC, NUDT8, RAB33A, LURAP1L, HAS2, DDAH2, CAMK2N2, CENPF, KIF26B, HOMER1, TUBA1A, SLC2A9, ITSN1, MAFF, SEMA4D, NEDD9, YIF1B, KIAA1958, CORO1B, MYOM1, RBBP8, PAPSS1, TNFRSF11B, PLSCR4, SCART1, KLF5, IFI27, PGGHG, ABCC9, STAT3, CRISPLD2, OSBPL7, MXRA5, PLCXD3, ABLIM1, PROX1, ACSS1, KRT18, DMKN, STAR, RRAGD, RNF207, R3HCC1, PPM1L, ARRDC3, DAPK1, CENPU, DNAAF8, OSGIN2, DUSP1, BDKRB1, TDP1, NCAM2, FERMT1, AFAP1L1, ALAD, TMEM35A, ACKR3, HMOX1, ISG15, MAN1A1, CKB
Column: mmc1.xlsx-Table_S3_pan-DEGs-ensembl_gene_id
Caption: Multimedia component 1

Paper: PMC8254084 (part 1 of 2)
